Source: Rummagene, which extracts columns of genes from supplementary tables. Genes are given as human symbols even where the study used another organism, and not in the table's order.

Genes (13): CXCL10, GAPDH, IFIH1, IFIT1, IFIT2, IFIT3, ISG15, MAVS, MX1, OAS1, STING1, TLR7, TLR8
Column: mmc1.docx-1-Gene

Paper: PMC12752754
